Paper: PMC12483302
Source: Rummagene, which extracts columns of genes from supplementary tables. Genes are given as human symbols even where the study used another organism, and not in the table's order.

Column: PDI3-3-e70027-s002.xlsx-OncoPanscan_919_genelist-SNV_INDEL_917
Genes (915): A2M, ABCB4, ABL1, ABL2, ABRAXAS1, ACTL6A, ACTL6B, ACVR1, ACVR1B, ACVR2A, ADGRA2, ADGRB1, ADGRB2, ADGRB3, AGO2, AIP, AJUBA, AKAP9, AKT1, AKT2, AKT3, ALB, ALK, ALKBH2, ALKBH3, ALOX12B, AMER1, ANGPT1, ANGPT2, ANKRD11, ANTXR2, APC, APCDD1, APEX1, APLNR, APOB, AR, ARAF, ARFRP1, ARID1A, ARID1B, ARID2, ARID5B, ASCL2, ASCL4, ASXL1, ASXL2, ATF1, ATIC, ATM, ATP6AP1, ATP6AP2, ATR, ATRX, AURKA, AURKB, AXIN1, AXIN2, AXL, B2M, B4GALT3, BABAM1, BACH1, BAK1, BAP1, BARD1, BBC3, BCL10, BCL2, BCL2A1, BCL2L1, BCL2L11, BCL2L2, BCL6, BCOR, BCORL1, BCR, BIRC3, BLM, BMPR1A, BRAF, BRCA1, BRCA2, BRD4, BRD7, BRIP1, BTG1, BTG2, BTK, BUB1B, C1QA, C1R, C1S, CALR, CARD11, CARM1, CASP8, CBFB, CBL, CBLB, CBR1, CCN6, CCND1, CCND2, CCND3, CCNE1, CCNQ, CD22, CD274, CD276, CD70, CD74, CD79A, CD79B, CDC25C, CDC42, CDC73, CDH1, CDH23, CDK12, CDK2, CDK4, CDK6, CDK8, CDKN1A, CDKN1B, CDKN1C, CDKN2A, CDKN2B, CDKN2C, CDX2, CEBPA, CENPA, CFH, CFHR1, CFHR2, CFLAR, CFTR, CHD1, CHD2, CHD4, CHD7, CHEK1, CHEK2, CHUK, CIC, COP1, CRBN, CREBBP, CRKL, CRLF2, CROT, CSDE1, CSF1R, CSF3R, CSMD3, CTCF, CTLA4, CTNNA1, CTNNB1, CUL3, CUL4A, CUL4B, CUL5, CXCR4, CYLD, CYP17A1, CYP2D6, CYSLTR2, DAPK1, DAXX, DCUN1D1, DDB2, DDIT3, DDR1, DDR2, DDX3X, DICER1, DIS3, DIS3L2, DMD, DNAJB1, DNMT1, DNMT3A, DNMT3B, DOT1L, DPYD, DROSHA, DUSP4, DUSP6, E2F3, EDNRA, EED, EGFL7, EGFR, EGR3, EIF1AX, EIF4A2, EIF4E, ELAC2, ELANE, ELF3, ELOC, EME1, EML4, EMSY, EP300, EPAS1, EPCAM, EPHA2, EPHA3, EPHA4, EPHA5, EPHA6, EPHA7, EPHA8, EPHB1, EPHB2, EPHB4, EPHB6, EPOR, ERBB2, ERBB3, ERBB4, ERCC1, ERCC2, ERCC3, ERCC4, ERCC5, ERCC6, ERF, ERG, ERRFI1, ESR1, ETS1, ETV1, ETV4, ETV5, ETV6, EWSR1, EXO1, EXT1, EXT2, EZH1, EZH2, EZR, F8, FAM135B, FANCA, FANCB, FANCC, FANCD2, FANCE, FANCF, FANCG, FANCI, FANCL, FANCM, FAS, FAT1, FAT3, FAT4, FBXW7, FCGR1A, FCGR2A, FCGR2B, FCGR2C, FCGR3A, FCGR3B, FEN1, FGA, FGF1, FGF10, FGF12, FGF14, FGF19, FGF2, FGF23, FGF3, FGF4, FGF5, FGF6, FGF7, FGF9, FGFR1, FGFR2, FGFR3, FGFR4, FH, FHIT, FLCN, FLT1, FLT3, FLT4, FNTA, FOXA1, FOXA2, FOXL2, FOXO1, FOXP1, FOXR2, FPGS, FRK, FRS2, FUBP1, FUS, FYN, FZR1, GAB2, GABRA6, GALNT12, GATA1, GATA2, GATA3, GATA4, GATA6, GDF1, GDF15, GEN1, GID4, GJB2, GLI1, GLI2, GLI3, GNA11, GNA13, GNAQ, GNAS, GNRHR, GPC3, GPR101, GPR161, GPS2, GRB10, GREM1, GRIN2A, GRM3, GSK3B, GSTT1, H1-2, H2BC5, H3-3A, H3-3B, H3-4, H3-5, H3C1, H3C10, H3C11, H3C12, H3C13, H3C14, H3C2, H3C3, H3C4, H3C6, H3C7, H3C8, HCK, HDAC1, HDAC2, HDAC3, HDAC4, HDAC8, HDAC9, HES1, HGF, HIF1A, HLA-A, HLA-B, HLA-C, HMBS, HMGA2, HNF1A, HNF4A, HOXA11, HOXB13, HRAS, HRH2, HSD17B3, HSD3B1, HSD3B2, HSP90AA1, HSP90AB1, HSPA4, HUWE1, ICOSLG, ID3, IDH1, IDH2, IFNAR1, IFNAR2, IFNGR1, IFNGR2, IGF1, IGF1R, IGF2, IGF2R, IKBKB, IKBKE, IKZF1, IKZF3, IL10, IL6R, IL6ST, IL7R, INHA, INHBA, INPP4A, INPP4B, INPPL1, INSR, IRF2, IRF4, IRS1, IRS2, ITGB2, ITK, JAK1, JAK2, JAK3, JUN, KAT6A, KBTBD4, KDM5A, KDM5C, KDM6A, KDR, KEAP1, KEL, KIF1B, KIF5B, KIT, KLF4, KLF5, KLHL6, KLLN, KMT2A, KMT2B, KMT2C, KMT2D, KMT2E, KMT5A, KNSTRN, KRAS, LASP1, LATS1, LATS2, LCK, LIMK1, LMO1, LRP1B, LTK, LYN, LZTR1, MACF1, MAF, MAFB, MAGI2, MALT1, MAML1, MAML2, MAP2K1, MAP2K2, MAP2K3, MAP2K4, MAP3K1, MAP3K13, MAP3K14, MAP3K3, MAP3K8, MAPK1, MAPK3, MAPK8, MAPK8IP1, MAPKAP1, MAX, MC1R, MCL1, MDC1, MDM2, MDM4, MECOM, MED12, MEF2B, MEN1, MERTK, MET, MGA, MGMT, MITF, MKNK1, MLH1, MLH3, MLLT3, MN1, MPL, MRE11, MS4A1, MSH2, MSH3, MSH4, MSH5, MSH6, MSI1, MSI2, MSR1, MST1, MST1R, MTAP, MTOR, MTUS1, MUC1, MUC16, MUC4, MUTYH, MXD4, MYB, MYBL1, MYC, MYCL, MYCN, MYD88, MYH11, MYH9, MYOD1, NAB2, NAT1, NAT2, NBN, NCOA3, NCOR1, NCOR2, NDRG1, NEGR1, NEIL1, NEIL2, NEK11, NF1, NF2, NFATC2, NFE2L1, NFE2L2, NFE2L3, NFKBIA, NHEJ1, NKX2-1, NKX3-1, NOTCH1, NOTCH2, NOTCH3, NOTCH4, NPM1, NR3C1, NRAS, NRG1, NRG3, NSD1, NSD2, NSD3, NT5C2, NTHL1, NTRK1, NTRK2, NTRK3, NUBPL, NUF2, NUP93, NUP98, OLIG2, P2RY8, PAK1, PAK3, PAK5, PALB2, PALLD, PARP1, PARP2, PARP3, PARP4, PAX3, PAX5, PAX8, PBRM1, PCBP1, PCDH9, PDCD1, PDCD1LG2, PDE11A, PDE4DIP, PDGFRA, PDGFRB, PDK1, PDPK1, PFKFB3, PGR, PHF20L1, PHF6, PHOX2B, PIGF, PIK3C2B, PIK3C2G, PIK3C3, PIK3CA, PIK3CB, PIK3CD, PIK3CG, PIK3R1, PIK3R2, PIK3R3, PIM1, PLCG1, PLCG2, PLK1, PLK2, PLXNA1, PMAIP1, PMS1, PMS2, PNRC1, POLD1, POLE, POLH, POLN, POLQ, POLR2A, POT1, PPARG, PPM1D, PPP2R1A, PPP2R2A, PPP4R2, PPP6C, PRDM1, PRDM14, PREX2, PRKAA1, PRKACA, PRKACB, PRKAR1A, PRKCA, PRKCB, PRKCG, PRKCI, PRKD1, PRKDC, PRKN, PRMT5, PROKR2, PRSS1, PRSS8, PSMB1, PSMB2, PSMB5, PTCH1, PTCH2, PTEN, PTK2, PTP4A1, PTP4A3, PTPN11, PTPN13, PTPN2, PTPRB, PTPRD, PTPRO, PTPRS, PTPRT, QKI, RAB35, RAC1, RAC2, RAD21, RAD50, RAD51, RAD51B, RAD51C, RAD51D, RAD52, RAD54B, RAD54L, RAF1, RARA, RARB, RARG, RASA1, RB1, RBBP8, RBL1, RBM10, RECQL, RECQL4, REL, RELA, RET, REV1, REV3L, RGPD3, RHBDF2, RHEB, RHOA, RICTOR, RIT1, RNASEL, RNF43, RNMT, ROBO1, ROCK1, ROS1, RPA1, RPL22, RPL5, RPS14, RPS6KA3, RPS6KA4, RPS6KB1, RPS6KB2, RPTOR, RRAGC, RRAS, RRAS2, RSPO2, RSPO3, RTEL1, RUNX1, RUNX1T1, RUNX3, RXRA, RXRB, RXRG, RYBP, SBDS, SDC4, SDHA, SDHAF2, SDHB, SDHC, SDHD, SEM1, SEMA3A, SEMA3E, SERPINB3, SERPINB4, SESN1, SESN2, SESN3, SETBP1, SETD2, SF1, SF3B1, SGK1, SH2B3, SH2D1A, SHOC2, SHQ1, SIX1, SLAMF7, SLC34A2, SLC4A1, SLIT2, SLX1A, SLX4, SMAD2, SMAD3, SMAD4, SMAD7, SMARCA1, SMARCA2, SMARCA4, SMARCAL1, SMARCB1, SMARCC1, SMARCC2, SMARCD1, SMARCE1, SMC1A, SMC3, SMCHD1, SMO, SMYD3, SNCAIP, SOCS1, SOS1, SOX10, SOX17, SOX2, SOX9, SPEN, SPINK1, SPOP, SPRED1, SPRY4, SPTA1, SRC, SRCAP, SRD5A2, SRSF2, SSTR2, STAG2, STAT1, STAT2, STAT3, STAT4, STAT5A, STAT5B, STAT6, STK11, STK40, SUFU, SUZ12, SYK, TACC3, TAF1, TAP1, TAP2, TBK1, TBL1XR1, TBX3, TCF12, TCF3, TCF7L2, TEK, TENT5C, TERT, TET1, TET2, TFE3, TFEB, TFG, TGFBR1, TGFBR2, THADA, TIPARP, TLR4, TMEM127, TMPRSS13, TMPRSS2, TNFAIP3, TNFRSF14, TNFRSF8, TNFSF11, TNFSF13B, TOP1, TOP2A, TOP3A, TP53, TP53BP1, TP63, TP73, TPM3, TPMT, TRAF2, TRAF7, TRPS1, TRRAP, TSC1, TSC2, TSHR, TSHZ2, TTF1, TTN, TTYH1, TUBA1A, TUBB, TUBD1, TUBE1, TUBG1, TYR, TYRO3, U2AF1, UBE2T, UBR5, UGT1A1, UPF1, UROD, USHBP1, USP12, USP48, USP8, VEGFA, VEGFB, VEGFC, VEZF1, VHL, VTCN1, WAS, WDR77, WEE1, WHR1, WNT10A, WNT10B, WNT7B, WRN, WT1, WWTR1, XIAP, XPA, XPC, XPO1, XRCC1, XRCC2, XRCC3, XRCC4, XRCC5, XRCC6, YAP1, YES1, ZFHX3, ZFTA, ZMYM3, ZNF148, ZNF217, ZNF521, ZNF703, ZNRF3, ZRSR2

Column: PDI3-3-e70027-s002.xlsx-OncoPanscan_919_genelist-CNV-Amplification_52
Genes (51): AKT1, AKT2, ALK, AR, BRAF, CCND1, CCND2, CCND3, CCNE1, CD274, CDK4, CDK6, CTNNB1, EGFR, ERBB2, ERBB3, ERBB4, ESR1, FGF19, FGF3, FGF4, FGFR1, FGFR2, FGFR3, FGFR4, FLT1, GLI1, IGF2, KDR, KIT, KRAS, MDM2, MDM4, MET, MYB, MYBL1, MYC, MYCN, NRAS, NTRK1, NTRK2, NTRK3, PAK1, PDGFRA, PDGFRB, PIK3CA, PLXNA1, RICTOR, ROS1, TFEB, VEGFA

Column: PDI3-3-e70027-s002.xlsx-OncoPanscan_919_genelist-Fusion_46
Genes (46): ALK, BRAF, BRCA1, BRCA2, CD74, EGFR, ETV4, ETV5, ETV6, EWSR1, EZR, FGFR1, FGFR2, FGFR3, FOXR2, KIT, LTK, MET, MN1, MYB, MYBL1, NAB2, NOTCH1, NOTCH2, NRG1, NTRK1, NTRK2, NTRK3, NUTM1, PRKACA, PRKCA, RAF1, RARA, RELA, RET, ROS1, RSPO2, RSPO3, SDC4, SLC34A2, TFE3, TFEB, TMPRSS2, TTYH1, YAP1, ZFTA
